Paper: PMC12534643
Gene lists read by software from the paper's tables and supplementary files (Rummagene). Names were converted to human gene symbols, whatever the organism studied; row order is not kept.

Column: 12672_2025_3740_MOESM1_ESM.xlsx-Table_S5-Table_S5_Impact_of_IC_on_DSCs; 12672_2025_3740_MOESM1_ESM.xlsx-Table_S6-Table_S6_Impact_of_IC_on_COVID; 12672_2025_3740_MOESM1_ESM.xlsx-Table_S9-Unnamed_6
Genes (23): MIF IL10 CCL2 IL18 CCL7 KITLG IL7 CSF1 CSF3 HGF CCL5 VEGFA IL16 CXCL1 IL6 IL9 IL4 IL17A CXCL8 IL13 IL2 IL5 CCL27
